Gene lists read by software from the paper's tables and supplementary files (Rummagene). Names were converted to human gene symbols, whatever the organism studied; row order is not kept.

Genes (556): A1BG A2M ABHD14B ABRACL ACAT2 ACLY ACP1 ACTB ACTC1 ACTG1 ACTN1 ACTR2 ACTR3 ADD1 ADD2 ADH1B ADISSP ADK ADSL AFM AGT AHCY AHSG AHSP AK1 AKR7A2 ALAD ALB ALDH16A1 ALDH1A1 ALDH9A1 ALDOA ALDOB ALDOC AMBP AMPD3 AMY1A ANK1 ANXA1 ANXA3 ANXA5 ANXA7 APCS APEH APOA1 APOA2 APOA4 APOB APOC1 APOC2 APOC3 APOD APOE APOH APOL1 APOM APRT ARF3 ARG1 ARHGAP1 ARHGDIA ARHGDIB ARPC1B ARPC5 ASL ATG3 ATIC AZGP1 B2M BASP1 BCAM BHMT BID BLMH BLVRA BLVRB BOLA2 BPGM BPI BROX C1QA C1QB C1QC C1R C1S C2 C3 C4A C4B C4BPA C4BPB C5 C6 C8A C8B C8G C9 CA1 CA2 CA3 CALM1 CALR CAMP CAND1 CANX CAP1 CAPN1 CAPNS1 CAPZA1 CAPZA2 CAPZB CARHSP1 CARM1 CAST CAT CAVIN2 CBR1 CCS CCT2 CCT3 CCT4 CCT5 CCT6A CCT7 CCT8 CD44 CD47 CD59 CD5L CD99 CDC42 CFB CFH CFHR1 CFI CFL1 CLEC3B CLIC1 CLN3 CLNS1A CLU CMBL CMPK1 CNRIP1 COPS3 CP CPN1 CPN2 CRP CST3 CTSG CUL3 CUTA CYB5R3 CZIB DBNL DCD DCTN1 DCUN1D1 DDB1 DDI2 DDT DEFA1 DERA DIAPH1 DMTN DNAJB2 DNM2 DPP3 DPYSL2 DSC1 DSG1 DSP EEF1A1 EIF2S3 EIF4A1 EIF5 EIF5A ELANE ENO1 ENO2 EPB41 EPB42 ESD F12 F13A1 F2 FABP5 FAH FAM114A2 FASN FBP1 FBXO7 FCN3 FDPS FERMT3 FGA FGB FGG FH FKBP1A FKBP4 FLNA FLOT1 FLOT2 FN1 FN3K FN3KRP FSCN1 G6PD GAPDH GC GCA GCLC GCLM GDI2 GET3 GFUS GGCT GLIPR2 GLO1 GLOD4 GLRX GLRX3 GMFG GMPR GOT1 GP1BA GPI GPLD1 GPX1 GPX3 GSN GSR GSTO1 GSTP1 GSTT1 GYPA H1-4 H1-5 H2AC20 H2BC12 H3C1 H4C1 HAGH HBA1 HBB HBD HBG1 HBG2 HBM HBQ1 HBZ HEBP1 HINT1 HMBS HNRNPK HP HPR HPRT1 HPX HRG HSP90AA1 HSP90AB1 HSPA12A HSPA1A HSPA4 HSPA5 HSPA8 HSPB1 IGFALS IGLL5 IPO9 ITGA2B ITGB3 ITIH1 ITIH2 ITIH3 ITIH4 JCHAIN KLKB1 KNG1 KPNB1 KRT14 KRT16 KRT27 KRT3 KRT5 KRT6A LANCL1 LASP1 LBP LCN2 LCP1 LDHA LDHB LGALS12 LGALS3 LGALS3BP LHPP LIMS1 LOC102724971 LPA LRG1 LTA4H LTF LUM LXN LYZ MAPK1 MDH1 MIF MNDA MPO MPP1 MPST MSN MTAP MTPN MYH9 MYL12B MYL6 NACA NAP1L1 NAP1L4 NAPA NAPRT NEDD8 NIF3L1 NME1 NME2 NSFL1C NUTF2 OLA1 ORM1 ORM2 OTUB1 OXSR1 PA2G4 PAFAH1B3 PAICS PALS1 PARK7 PCARE PCMT1 PDCD6 PDCD6IP PDIA3 PDLIM1 PEBP1 PEPD PF4 PFAS PFKL PFKM PFN1 PGAM1 PGD PGK1 PGLS PGLYRP2 PGM1 PGM2 PGM2L1 PGP PHPT1 PIN1 PIP4K2A PITHD1 PKLR PKM PLEK PLG PLP2 PLTP PNP PON1 PPA1 PPBP PPIA PPM1B PPP2CA PPP2R1A PRDX1 PRDX2 PRDX3 PRDX5 PRDX6 PRG4 PROS1 PRPS1 PRPSAP1 PRPSAP2 PRTN3 PSMA1 PSMA2 PSMA3 PSMA4 PSMA5 PSMA6 PSMA7 PSMB1 PSMB2 PSMB3 PSMB4 PSMB5 PSMB6 PSMB7 PSMC1 PSMC2 PSMC3 PSMC4 PSMC5 PSMC6 PSMD1 PSMD12 PSMD13 PSMD2 PSMD3 PSMD5 PSMD6 PSME1 PSME2 PSMF1 PTPA PTRHD1 PYGL PZP QDPR RAB10 RAB11A RAB1B RAB5C RAC1 RAD23A RAD23B RAN RANBP1 RAP1B RAP2B RBP4 RBX1 REXO2 RFESD RHCE RHOA RNF123 RNH1 RPIA RPLP2 RUVBL1 S100A11 S100A12 S100A4 S100A6 S100A8 S100A9 SAA1 SAA2 SAA4 SEC14L4 SELENBP1 SELENOP SERPINA1 SERPINA10 SERPINA3 SERPINA4 SERPINA5 SERPINA6 SERPINA7 SERPINB1 SERPINC1 SERPIND1 SERPINE1 SERPINF1 SERPINF2 SERPING1 SH3BGRL SH3BGRL3 SHBG SKP1 SLC2A1 SLC4A1 SMIM1 SNCA SOD1 SORD SPTA1 SPTB SRI ST13 STIP1 STOM STX7 SUGT1 TAGLN2 TALDO1 TANGO2 TBCA TCP1 TDRD1 TF TGM2 THBS1 TKFC TKT TLN1 TMEM198 TMOD1 TMSB10 TMSB4X TNXB TPI1 TPM1 TPM3 TPM4 TSN TTR TUBA1B TUBA4A TUBB TUBB1 TUBB4B TXN TXNL1 UBA1 UBAC1 UBB UBE2L3 UBE2N UBE2V2 UCHL3 UFM1 UGP2 UROD USP14 USP15 USP5 VCL VCP VIM VTA1 VTN VWF WARS1 WBP2 WDR1 XPO1 XPO7 YOD1 YWHAB YWHAE YWHAG YWHAZ ZBTB33 ZYX
Column: ANSA-4-26-s007.xlsx-venn_result28084HealthyDBSvsEnv-elements

Genes (129): ACAT2 ACTB ACTC1 ACTG1 ACTN1 ACTR2 ACTR3 ADH1B AHSG AHSP AKR7A2 ALDH9A1 ALDOB ANXA1 ANXA3 APOC2 APOC3 APOL1 APRT ARF3 ARPC1B ARPC5 ATIC B2M BASP1 BPI C1QA C4BPB C6 CAMP CAND1 CAPN1 CAPZA1 CAT CAVIN2 CBR1 CCT5 CD5L CTSG DSG1 EEF1A1 ELANE ENO1 F13A1 FBP1 FBXO7 FCN3 FLNA FN1 FN3KRP GCA GPX3 GSN GSTP1 GSTT1 H1-5 H2AC20 H2BC12 H4C1 HAGH HBG2 HBZ HINT1 HMBS HP HSP90AA1 HSPA5 HSPB1 KLKB1 KRT14 KRT16 KRT6A LBP LCN2 LCP1 LPA LTF LUM LYZ MNDA MPP1 MYL12B MYL6 NME2 OLA1 PAICS PGM1 PKM PON1 PPBP PRDX3 PRDX5 PRTN3 PSMA6 PSMB4 PSMD5 QDPR RAB5C RAC1 RNF123 S100A12 S100A8 S100A9 SAA1 SERPINA3 SERPINA6 SH3BGRL SH3BGRL3 SMIM1 SOD1 SORD TALDO1 TF THBS1 TLN1 TMOD1 TMSB4X TPM1 TPM4 TSN TUBB4B UBAC1 UGP2 VCL VIM VWF WDR1 YWHAZ ZYX
Column: ANSA-4-26-s005.csv--Accession

Paper: PMC10989584
